Source: Rummagene, which extracts columns of genes from supplementary tables. Genes are given as human symbols even where the study used another organism, and not in the table's order.

Genes (7): CXCR2 GAPDH GRK2 IL10 IL17A IL1B PLD2
Column: MI2016-2543070.nxml--Gene
Caption: from ShengGong BioTeck (Shanghai, China) and GAPDH was used as the endogenous reference gene (**Table 1**)  The primers using in qRT-PCR analysisPLD2IL-17AIFN-γIL-1βIL-10CXCR2GRK2GAPDH

Paper: PMC5046040
